Source: Rummagene, which extracts columns of genes from supplementary tables. Genes are given as human symbols even where the study used another organism, and not in the table's order.

Genes (141): ADH1B, AEBP1, AFM, ALB, ALDH6A1, ALDOB, ANGPTL3, APOC1, APOH, APOM, ARHGAP19, ARL4C, ASPA, ASPN, ATF3, B3GALT2, BHMT, BHMT2, C1QA, C1QB, C1orf21, C3, C7, CA10, CA2, CALB1, CCDC91, CCL18, CCL19, CCL21, CD163, CD44, CD52, CD53, CDH10, CDH6, CHI3L1, CLU, COL15A1, COL1A2, COL3A1, COL6A3, COLEC12, CPA3, CYP27B1, CYP4A11, DACH1, DCXR, DDN, DEFB1, DPP6, DUSP1, ECM1, EDNRB, EGF, EGR1, EHD3, EMP1, FABP1, FBLN5, FBP1, FCGR3B, FMO3, FN1, FOS, FOSB, FPR3, G0S2, G6PC1, GATM, GLYAT, GPR18, GSTA1, HAO2, HPD, HPGD, HSD17B14, HSPA1B, IGF1, IGFBP6, JUNB, KLK7, KNG1, KRT19, LPL, LRRC2, LTF, LUM, MAGI2, MARCKS, MMP2, MMP7, MS4A4A, MS4A6A, MT1G, NPHS1, NR4A2, PALS1, PCK1, PCOLCE2, PDK4, PLCG2, PLK2, POSTN, PRKAR2B, PRODH2, PTGDS, PTGS2, PTN, RARRES1, RASL11B, REN, RGS2, RGS5, RNASE6, S100A12, S100A8, S100A9, SEMA3G, SERPINA3, SERPINF1, SLC12A3, SLC7A7, SLC7A9, SST, TAGLN, TCF21, TGFBI, TGFBR3, THBS2, TNC, TNNC1, TNNI1, TNNT2, TPPP3, UMOD, VCAN, VSIG4, XPNPEP2, ZFP36, ZNF804A
Column: 12882_2022_2906_MOESM1_ESM.docx-0-Symbol
Caption: Additional file 1

Genes (20): ALB, C1orf21, CA10, COL15A1, COL1A2, COL6A3, DUSP1, FOS, G6PC1, GPR18, IGFBP6, LPL, LUM, MMP2, PDK4, PLK2, PRKAR2B, TGFBI, THBS2, ZFP36
Column: 12882_2022_Article_2906.nxml--Symbol
Caption: In differential expression analysis (64 DN vs. 47 NC), a total of **1**  The top 10 upregulated and top 10 downregulated genes identified by differential gene expression analysisDUSP1FOSTGFBIG6PCZFP36PRKAR2BC1orf21COL1A2PDK4PLK2COL15A1LPLCA10ALBIGFBP6LUMGPR18COL6A3MMP2THBS2

Paper: PMC9442983
